Paper: PMC12394698
Gene lists read by software from the paper's tables and supplementary files (Rummagene). Names were converted to human gene symbols, whatever the organism studied; row order is not kept.

Column: 41598_2025_Article_13969.nxml-Table_1-Gene
Genes (7): SOD2, NQO1, SIRT1, HMOX1, GAPDH, KEAP1, CYP1A1
